Paper: PMC9618568 (part 47 of 47)
Source: Rummagene, which extracts columns of genes from supplementary tables. Genes are given as human symbols even where the study used another organism, and not in the table's order.

Column: 41467_2022_34255_MOESM5_ESM.xlsx-URO2-Unnamed_0
Caption: Supplementary Data 2
Genes (1803): WAPL, DLGAP4, GFPT1, WDR20, POLK, PDE10A, GTF2I, PPARGC1A, PAX8, ARID2, SGK3, CDC42BPA, ZMYND8, NCKAP5, FAM107B, KLF6, CAPZA1, MAP2, AFTPH, ZNF33B, ITGB5, PLCL1, TGFBR2, RAB3GAP2, NHS, RPL28, GLCCI1, IFT122, NR2C2, RBM23, SOX4, UBE2H, ACYP2, USP54, B4GALT1, ACSM2A, TBC1D9, PLXNB1, LUC7L, NR4A3, RPS6KC1, STX16, SYNE2, RDX, ZBTB44, IGFBP3, RELL1, EEA1, ADGRL2, ACSM3, TNS1, MALT1, SPART, RERG, DMXL2, MAPK6, FGD4, ABLIM1, GRB14, PHTF2, DHRS3, ROBO1, PPM1B, TFPI, ASPH, TMC1, TRHDE, DIAPH1, IFNAR2, CAST, MPZL2, RUFY2, SCFD1, MTX2, CEP57, SMG7, ZNF654, DYNC1H1, RBPJ, SPTLC1, RASSF8, GALNT7, AGMO, HIVEP1, STX12, MAPKAP1, RBMS3, DTNA, DACH1, NCOR2, VPS54, THBS1, CTTNBP2, STK32B, SEC22A, RBM47, LONRF1, SPPL3, CPEB3, SEC62, MACF1, PIM3, MYO1D, KIFAP3, TTLL5, SPATA6L, CRISPLD2, LGR4, AGO3, SKIL, PTPRG, CCDC148, FYB1, ARHGAP8, NEK1, MBNL1, MYOF, ZNF462, CYFIP2, WWTR1, POM121, SLC16A10, ANXA3, XPO4, NPEPPS, IBTK, LRP2, RAB10, SLC38A11, NNT, BAZ1B, RYR3, SMAD4, SCFD2, SMURF2, REPS1, SKAP2, KIAA1958, AQP2, VCL, HDAC7, ACER3, PLXNB2, ZNRF3, PIK3CA, TSHZ2, CIRBP, CABIN1, PRPF40A, ANKHD1, OFD1, SPATA7, WDR70, FNIP1, PBX3, NEK6, BICRAL, GAREM1, AK3, DAZAP1, GOLPH3, PEX14, WDR33, SLC23A2, PTGES3, CEMIP2, FGF13, PAK2, BACE2, MAP4, EMSY, BNC2, GARRE1, SDK1, PLEKHH2, PI4KA, ZDHHC14, CLK1, FNBP1, TACC2, RCOR1, RAB21, MDFIC, ADAMTSL3, PHF3, HLCS, KIDINS220, ATP1B1, YTHDF2, ADAM17, STK38L, UBR1, PPP1R21, CLIP1, PCBD2, DSE, EIF5B, PEAK1, RBMS1, NEO1, ECPAS, TMEM245, KAT6B, SPTLC2, LMO7, CHD1, SHROOM4, TOB2, DYNC1LI2, PIK3C2A, ANKRD12, KANSL1, RNF150, SMAD3, HS2ST1, GSAP, RNF149, PRH1, MOB1B, TGFBR3, PRKAA2, CCDC91, MCL1, TNIK, AIF1L, PSMC6, TLK1, RAB28, MPPED2, DCDC1, NDUFV2, GLDC, CELF1, MAL, FANCC, ARHGEF38, EFNA5, TCAIM, CMC1, RNF11, IGF2BP2, RPRD2, WDR44, FBXL2, NR4A1, ASCC3, TTC27, SSBP3, SRGAP3, TNPO3, SLC44A3, PLEKHG3, WFDC2, RBMS2, HSPA12A, KLHL29, HIVEP2, RANBP2, MAP2K5, XPR1, PIP4K2A, PDK4, HNRNPLL, H1-10, PAG1, NUBPL, ZNF331, HNRNPA2B1, RNF115, FHIT, PPP6R2, ADCY9, CPQ, SEC63, ELF3, ESRRG, HOOK3, CLASP2, KLHL13, LRRFIP1, LTF, PABPN1, YES1, RALGPS1, UBAP1, ATF6, SNX30, GLS, RANBP10, TBC1D8, TNFAIP2, WIPF2, MEF2A, NCK2, CCDC198, BRWD1, USP33, RDH10, ABI3BP, GRK3, LAMB1, SFPQ, STK33, SUPT3H, RASA1, PIGN, ZFAND3, FXYD2, KLHL2, APPBP2, RGS12, BTAF1, GALNT10, CSNK1G1, NAMPT, CSDE1, CHSY1, INTS6, NFE2L2, PPP1R9A, RCOR3, NAALADL2, ORC4, WAC, PTH1R, CLSTN1, TMEM260, RAB11FIP1, GPC5, SMC5, SLC45A4, PARVA, KIFC3, NEMF, PHC3, DENND6A, CLOCK, EPC2, PDLIM1, TMF1, ANK2, SLC14A2, LHFPL6, IL18, RTN3, CREM, RAP1B, ADD1, ZNF83, NSUN6, MMP7, POLA1, TRIM56, PAK1, TRIP11, IPCEF1, USP34, DDX5, ARMCX5-GPRASP2, UBE2E3, PATJ, UBASH3B, FGFR1, MTDH, BABAM2, SLCO3A1, PCMTD1, ZBTB16, CHD4, NR3C1, BICDL1, MCC, WARS2, TYW1, FRK, EGR1, KDM7A, LRSAM1, OGT, BCL2L13, CNOT4, TRIO, TMCC1, MIB1, PABPC1, UHRF2, COBLL1, GTF2F2, CC2D2A, NCOA1, NR2F2, ATM, STAM2, IGF1R, KAZN, NAV2, ERO1A, TASP1, HRH1, STX18, TNPO2, ANKRD44, TCF25, VCAN, ADAMTS3, HGSNAT, ITGA1, PCNX2, EPB41L3, ARHGEF28, CAMK2D, DCUN1D4, ARMCX4, PPIL4, FAM133B, CDC42BPB, CCN2, CDC14A, WTAP, UGCG, TOX, ANKS1A, GCC2, FAM13A, DENND2B, BMPR2, PDE7A, SPIN1, CABLES1, MAPK1IP1L, COL4A5, SNTB2, CBFB, COL8A1, LRRIQ1, DCAF8, PLEC, XPC, FAM20C, DHX9, ITSN1, WDR26, FAM135A, KLC1, ABL1, SLC25A12, PARP4, HDAC4, PNPLA8, ALPK1, PPIG, GPC6, ZNF33A, TFG, TTC3, KDM4C, USP15, ATP8A1, FOXO1, STX8, SEPTIN10, SETD2, LNPEP, TRAK1, G3BP1, LPP, UGGT2, GOLM2, PISD, PKHD1, CCDC66, SHPRH, ARHGAP18, TP53BP2, MACROD2, FXYD4, IST1, TCF4, VPS13A, BAZ1A, HERC1, PTMA, AP2B1, CADPS2, EHBP1, MPHOSPH8, RABL6, PTPN14, EZR, REV3L, RABGEF1, RHEX, FRMD4B, TAF1D, TMEM51, GLIS3, FAM120B, SNX2, MAPK1, EHMT1, GOLGA8B, CYB5A, EFCAB6, PIK3C2G, DSCAML1, SGMS2, AP3S2, PARP14, KDM4B, ENO1, N4BP2L2, NIBAN2, KIAA1671, KCNJ16, APP, NALF1, CASR, SRRM1, STAU2, METAP2, VPS37B, CEP128, FAM168A, MOK, ROCK1, POLR2J3, NDEL1, MRPS27, COP1, PAPSS2, PDE1A, SLC39A9, TMBIM6, SEPTIN7, RRAS2, ARHGEF10, KIAA0232, LARP1, APPL1, BZW2, PHF20, CCPG1, ANTXR1, AFDN, SOX5, CDH2, ZHX3, ZC3H14, ARHGAP42, KIAA0319L, MAN2A1, SEC14L1, USP12, NCKAP1, TCF7L2, BAIAP2L1, FUS, TBC1D5, CPEB2, CFLAR, SGPP1, GPATCH8, SLIT3, RPL13, SAMD4A, MYH10, C12orf75, ZFYVE16, CLIP2, ACTB, CBFA2T2, MCU, FOXO3, SYNE1, ZBTB38, EVI5, LYN, B4GALT5, PLEKHA6, AGAP1, PAM, FHIP2B, TNFRSF14, FNBP1L, FOS, RHOT2, ZRANB2, DLGAP1, DDAH1, RAD23B, CCAR1, HK1, SCYL2, RARS2, YBX3, XRN2, PTP4A2, SHROOM3, SRP54, RSF1, UQCC1, SULF1, NOTCH2, PPHLN1, SRBD1, TANC2, MSI2, CORO1C, LYST, ANKRD36B, CEP85L, BHLHE40, FILIP1L, MYO9A, MTMR10, HSPG2, MPP7, SQSTM1, CPAMD8, RAP1A, ACTR3, RNF130, C1GALT1, TSPAN9, ELF2, RELCH, ARFGEF2, GRB2, LDLRAD4, USP40, AP1S3, GRIP1, RORA, SCAPER, DNAJB6, COL23A1, SPAG9, MRPL1, NDFIP1, PPP2R3A, RETREG1, ROR1, SIM1, KIRREL1, EPS8L2, BAZ2B, CLCN5, RYK, HPCAL1, ADAM9, AMOTL1, EML4, PLA2R1, KITLG, EYA4, PCNX4, AKAP12, STK39, AGPAT4, TAF15, TMTC2, TASOR2, EVA1C, SFMBT2, DTNB, CD59, PLCG2, DDX21, CDC73, MAP3K21, BCKDHB, MTHFD1L, MEIS2, SPIRE1, SPATA6, PTPN9, ARSJ, PRKN, MDN1, CFAP221, ERICH1, SPIDR, DET1, IMMP1L, PNISR, MYCBP2, NCOA3, ANKS1B, MFHAS1, HOMER1, STIM1, FNBP4, COL4A4, SENP5, FHOD3, ZNF451, ITGAV, ANKLE2, TAX1BP1, SLC26A7, TBC1D14, CDC42SE2, NCEH1, PARP8, MAN1A1, VRK2, HIVEP3, MAGED1, KCNJ15, SPOP, ACTG1, ATP6V1H, SOBP, ILRUN, ARID4A, ARHGAP6, ZNRF2, WRN, FBXL17, ABL2, ATXN10, CDH1, SCAF11, DMXL1, TPM1, STIM2, SASH1, MIPEP, GNAS, LRRC28, MAST4, MAST2, LLGL2, COL5A2, ABCA5, ARID5B, LRRFIP2, UBE2D2, GULP1, FERMT2, NRIP1, CPM, SIK3, POFUT2, TFCP2, PRORP, MAN1A2, FBXL5, MSRB3, SEMA3C, BCL2, ARB2A, CLCN3, RALGAPA1, BICC1, KPNA3, EIF4A1, XRN1, VEZT, PDE3B, GAB1, LRP6, XIAP, ABCC4, DPY19L2, KSR2, MIGA1, ZNF608, TOX3, MAPK8, LATS2, KCND2, BMERB1, LSAMP, DNAJB14, RNF213, COA1, UBN2, ARNT, ALDH1A2, FIGN, ZC3H13, KMT2C, DDX24, SLTM, UPF3A, DIAPH2, TMEM165, HSP90AB1, PSD3, BLNK, DGKH, FGFR2, PUM1, CNOT2, THADA, GPI, SMG6, HNRNPU, ACSL4, TUT7, CHD3, TIMP3, ANKRD17, HNF1B, LARP4B, CCDC50, ETV6, RRBP1, NEDD4L, ARHGAP24, THOC2, CLIP4, UBE4B, SDCCAG8, CBR4, ATP8B4, S100A6, ATL2, FAM110B, AFG2A, ZBTB46, FER, FKBP5, FAAH2, SIPA1L2, CNNM2, MTMR3, PPP2R5C, URGCP, AOPEP, ABCC3, CRIM1, MET, DERA, ZBTB7A, NDUFAF2, PPFIBP1, NTN4, LGALS3, BTBD10, GRHL1, ALCAM, MYO5A, BRD10, TTC8, DCDC2, QKI, NEK11, PIGL, MLLT6, LMBR1, RBM25, PLCB4, BCLAF1, PPARG, PLCL2, TLN2, CLASP1, MKNK2, DCTN4, HOXB3, TSC22D1, WWP1, SETD5, DGLUCY, FRY, TFCP2L1, CENPC, TNRC6C, CA12, VAPA, ASAP1, SRSF11, DPH6, ADTRP, CACNA2D1, PRICKLE1, PBRM1, MTUS1, EEF1G, KCNIP4, BBOX1, TLE1, ZNF326, INPP4A, ATF3, PLS3, AAGAB, DICER1, EHBP1L1, RPRD1A, PARD3B, PDGFC, GSTCD, PROSER2, RHOBTB1, LMCD1, ASXL2, HS3ST1, RAB7A, AGO4, HBS1L, SPTAN1, GTF2IRD2, CDK17, SEC31A, MPRIP, TRIM2, ZNF280D, MORC3, MECP2, ASB3, MERTK, EXOC6, PLPP1, PPP3CA, ZNF385B, SNED1, RARRES1, CDK14, SMCHD1, RCAN1, RPTOR, ERP44, PDSS2, MED27, GPCPD1, BCAS3, RASEF, PDZD8, UIMC1, TJP1, RHOT1, CCDC30, CHIC1, LSM14A, NDUFA10, BCL2L1, CHCHD3, SUGCT, SAMD4B, BTRC, PFKFB3, SOD2, BRWD3, ERI3, R3HDM1, NSD1, ACSS3, ZNF626, SREK1, SAT1, HSP90B1, CMIP, MCCC1, CD74, ZXDC, SLC38A9, UBA6, ZNF208, CD55, GSE1, CCN1, BICD1, TMEM135, LRMDA, ST6GAL1, NDRG1, AKT2, NLGN4Y, TTC28, KCNJ3, NOP58, LAMC2, CLIC4, NFKBIA, SNX6, MORF4L2, SHANK2, SPRED1, CHIC2, UBE2E2, TCEA1, HDAC9, DRC11, KRT7, JARID2, SKIC3, USP24, RPS6KA5, NUDCD3, MFN1, RPH3AL, ATXN1, PER3, RAF1, GPRIN3, GLUD1, SLC2A13, CCDC171, KIF13A, GALNT11, MSR1, AKAP10, LRRC8D, CDYL, TAF1B, ATG2B, TANC1, U2SURP, ZFPM2, ERBB4, TCF7L1, SIL1, CHD9, SLC49A4, GGA1, EPN1, ETS2, STS, VPS35L, KATNBL1, TMEM131, GALNT17, SLX4IP, FRYL, PGAP1, RAB5A, MYEF2, AGBL4, ATF7, ATRX, PTPRJ, CBLB, DDX39B, ARK2N, ATP6V1A, MAPKAPK2, TBC1D1, KPNA4, ENOSF1, DOCK7, FOXK2, MTA3, SF3B1, THSD4, WASHC4, CTBP2, ATP2C1, MACO1, PRMT3, PCSK5, FOSL2, LARGE1, LCLAT1, FGGY, AATF, MAP3K13, ITGA2, ARHGAP12, ARHGAP26, CHMP4B, LRRK2, PAWR, MBD5, SESTD1, SEMA5A, DOCK4, SRPK1, ANKRD36C, TDRD3, YAF2, SLC11A2, PCBP2, ZFR, ZNF292, SORBS1, PALLD, ARHGEF11, NUCKS1, TMEM232, CTSD, ZC3H15, CTTNBP2NL, SERTAD2, RIPOR2, PHF20L1, HERC3, GON4L, ATP5MC2, CALM2, GMDS, SEPTIN11, NEK7, ATP6V0E1, SP100, PIGU, RIN2, ZFHX3, EHF, FARS2, FAM13B, MEGF9, TRMT11, ITGB8, MYH9, CUX1, NPHP3, SGIP1, ATP6V0A1, ENSA, MITF, ARHGAP10, VPS45, SGMS1, MPDZ, TCIM, SIK2, GAPVD1, GLYR1, NRG3, EPC1, MKLN1, DAPK1, DLG2, CCNL1, SH3YL1, SCIN, UBE2D3, FBXW7, TTC17, PRKG1, USP47, NAA35, IQGAP2, TCF12, PRPF38B, EDIL3, RAB6A, DYM, ROR2, NFKB1, RFX2, TENT4B, NR6A1, ELL2, RFX3, RSU1, ARMH3, KIF13B, ABI1, ROBO2, SECISBP2, PIGR, UBE2R2, ATP2A2, MYLK, MYO3B, SKP1, HES1, RALYL, TULP4, PLEKHA7, PRRC2B, PIKFYVE, CHM, CEP83, RNF19B, TGFBR1, MYO5B, ATR, GNB1, NMD3, SLC12A7, MAP7, LIFR, ZMYM2, ANXA11, LDB2, NAA50, MBOAT2, PPP2CA, TMEM123, PPM1H, KRT19, HP1BP3, NFX1, TRIM44, DLC1, SNTB1, PDLIM5, HNRNPK, COBL, CMSS1, GPD2, CD96, SLC12A1, RIOK3, SNRNP70, CGNL1, TC2N, LUC7L2, ROCK2, PTPN21, PAPPA2, HIF1A, UBE2B, SYTL2, HNRNPC, MICU2, MLLT10, PGGHG, TPD52L1, HMBOX1, ANKRD6, PPP1R13B, CAMK1D, CTNNB1, ATP11C, PTPN12, GALNT14, EGLN1, RASA2, P3H2, DIS3L2, CNGA1, DCAF6, NUP88, PHACTR1, KIF1B, RBBP6, REV1, FREM1, AHNAK, GK5, EIF3H, HERC2, SPAG16, DENND1B, PLEKHG1, LRPPRC, EEF1A1, CPLANE1, TM9SF3, TRA2B, CDS1, SCP2, NR4A2, COL4A1, NNMT, WNK1, CHKA, TPST1, BRAF, RAB3GAP1, PDE3A, CLIC6, PUDP, ZEB2, ACVR2A, TNFRSF19, ACAP2, WWP2, NCOA6, TRAPPC10, ARMC8, ARMC9, PELI2, PPP2R5A, PDZRN3, SENP6, HPN, DHX36, SUCLG2, SLC35A3, BTBD7, DOCK8, APBB2, SLC38A2, SORL1, SMARCA1, SDC2, ESYT2, SUGP2, MDM2, RUFY3, ZC3H12A, ANKRD11, IER3, QSER1, CREB3L2, SLIT2, VAV2, CDIN1, RIPK1, NUP98, RBPMS, NHSL1, SRGAP1, SLC25A26, ERBIN, PACRG, LCN2, RHPN2, IVNS1ABP, CYFIP1, CYSTM1, ARGLU1, DARS1, RAPGEF1, AKAP8L, SGCE, YTHDC1, AHCYL2, FAR1, RDH13, ITCH, ZFAND5, CRTC3, RBM6, ASAP2, YWHAB, MLH3, NME7, TPCN1, TAF1, SPTLC3, PREPL, CHD7, RAPH1, WWC1, ZNF532, RNPC3, JADE1, GSK3B, OTUD7B, ETNK1, RUSC2, SYK, GRB10, HGS, PRRC2C, NCOR1, ITPR1, ST14, SEC24B, GBE1, CNKSR3, AGPS, LTBP3, DEPTOR, BTBD9, ZNF704, NFIB, ADGRG1, SAMD12, RERE, SBF2, TMPRSS2, RNF180, FOXP2, FRMD3, MYO10, DUSP16, ANO6, PTPN4, GAK, NXN, B2M, DAB1, FBXL20, KIAA1217, RNMT, COL18A1, PPP1R12B, FRAS1, ATP9A, WLS, ANGPTL4, MLXIP, CCDC146, COMMD1, MAPK8IP3, SPATA13, KCNT2, ACER2, RPS6KA2, HLA-DQB1, MSN, CEP290, NEK10, SCN2A, SUMF1, CCNH, ANKIB1, OGA, SKI, TRAF3, NRP1, SLC35F5, SLC60A2, SLC4A4, YWHAQ, AUTS2, CCDC14, CDK12, SNAPC1, RHOBTB3, AP3D1, NUMA1, CCDC178, PSMD1, TNS3, SPP1, ITSN2, USP8, SSH2, FGF14, RNGTT, ATAD1, PHYKPL, GSPT1, PDXK, LIMS1, PTAR1, TVP23C, ABCB1, DNM1, MAPK14, ENTREP2, HS6ST3, DIP2B, MAP2K4, ACOT11, CEP95, SFSWAP, OPA1, ABI2, SEC23B, C3orf52, SEMA4B, DNAH14, WWOX, PRKCI, EIF4G3, SWAP70, DOCK5, RSRP1, IFT88, LARP4, ARHGAP17, SLC25A29, RAD51B, CSTF3, KLF12, ADAM10, DCAF5, CYP20A1, USP9X, AHCTF1, TMTC1, PPP2CB, SNX24, MUC1, HELZ, CRLS1, ZNF652, VTI1A, ABHD2, ATG7, YWHAZ, GPRC5A, ZNF207, WEE1, OSBPL8, HIBCH, RALA, BACH1, YME1L1, TNFRSF11B, LDAH, ARHGAP32, ADAMTS9, HPGD, CFI, ANKRD13A, GDA, UBE2E1, CD24, IGFBP7, FYB2, BRD9, SUN1, EIF3A, DENND5A, CHD2, PPP3CC, DPYD, DOCK6, MAGI2, NAA15, SPAG17, KIF1C, FOXP1, TBL1XR1, TPP2, STXBP4, UBL3, CMYA5, RNF38, NUFIP2, ARHGEF7, MTAP, XKR4, PHF14, TDRP, SLC44A2, ARHGEF10L, KCTD1, DYNC2I1, EBF1, DSTN, CDK19, HMGN3, EGLN3, ATP11A, ARHGAP29, KHDRBS1, APBB1IP, TBC1D19, GPATCH2L, IQGAP1, TUSC3, APLP2, CELF2, HNRNPH1, RUNX1, DDX6, EIF4B, BIRC3, PACS1, PHIP, LRP1B, RHOA, ZNF44, MIPOL1, ARHGAP35, PLXDC2, LENG8, NPLOC4, MON2, ADNP, SMIM14, EPB41L2, TSPAN5, ATOSA, TXNIP, DNM2, CUBN, HMGB1, FAM171A1, RBM39, MICAL3, TNC, RNF144B, RNF217, KALRN, UNC13C, ADGRF1, RAD9A, LMNA, SHLD2, SUSD1, TACC1, UACA, LUZP1, HKDC1, MSH3, RAD50, MAP4K4, FCHSD2, STARD13, GCNT2, WDPCP, SLC25A37, PPP4R3B, ENAH, FREM2, TSC22D2, ANK3, ARHGEF3, ZHX2, EPS8, TNFRSF10B, KIZ, IFT43, TYW1B, PLEKHA1, CLYBL, UBR5, PRICKLE2, KATNIP, ST3GAL1, COL4A2, FOXN3, DNAH7, ERRFI1, SLC16A12, DYNC2H1, RCAN2, RYBP, GOLGA2, APPL2, NFIC, ZNF143, IQCJ-SCHIP1, HSPBAP1, PFKP, CACNA2D3, KLHDC10, TET2, BCR, ANKRD26, EFR3A, CSGALNACT1, KCTD8, ARHGAP5, NR3C2, ATXN3, USP16, SLC2A9, PRKAG2, CAMTA1, UTRN, SULT1C2, CATSPERB, IPO7, GRAMD1C, STK24, NT5DC1, DCAF1, FBXL3, KYNU, KLHL24, VPS50, DOCK9, ELOVL7, BRD4, MT-CO1, NSD2, ZFYVE9, PIK3R1, PCDH7, GBF1, ZNF586, MGST1, NOX4, STX7, APC, PCNP, CERT1, ERCC6L2, TRPC4AP, PDE9A, LYPD6B, FBXL7, CCDC7, CEP170, OSMR, ABCC5, TMEM117, RSRC1, USP22, CSNK2A1, PPP3CB, MIDN, WDR72, IL1RAPL2, MAML3, ARHGDIA, PTPRA, ACACA, HOOK2, PTGER3, NPNT, TPD52, OXSR1, IKZF2, USP9Y, PKD1, LEPR, ILF3, JUP, CHD6, TPR, MYO9B, ATP9B, UNC13B, KMT2A, ADGRG6, RNF111, BMPR1B, TBC1D16, LITAF, FUBP3, ARHGEF12, FAM120A, FAM193A, OSBPL10, ARRDC3, AKAP9, NUMB, CYTH1, MAP3K1, MYL6, NEGR1, RSRC2, PDE1C, FNIP2, CAPZA2, RASAL2, KIAA1328, FCHO2, NUP160, NOS1AP, TSGA10, PKD2, PLPP3, CALD1, ACTN4, VAV3, AFF4, PABPC4, ARL17B, SIN3A, PTH2R, TANGO6, TNFRSF21, USO1, POU2F1, PITPNB, EMP1, STAG1, STAT5B, ZNF91, ARFIP1, SETBP1, LIPC, COL4A3, EPHA7, PRIM2, PDE4D, WASF2, CAB39, SERINC5, SPATA17, BMP2K, SETD3, TNFAIP8, GPR39, SLC8A1, CACNA1C, P4HB, STK38, PELI1, NINL, ASXL3, CREBBP, TRABD2B, GIPC1, GSN, SLC25A36, TNPO1, SS18, SLC7A1, GNAQ, DMD, PKP4, PHACTR4, CLTC, DCP1A, MAMLD1, SLMAP, ST3GAL6, CLU, DNAAF9, ARL15, HOXD3, BEND7, TPM4, SLC1A1, THRAP3, CD46, PDE5A, GRHL2, PITPNM2, CHP1, ARHGAP21, PPP4R3A, COMMD10, SRRM2, TMEM87A
